Paper: PMC5641481
Source: Rummagene, which extracts columns of genes from supplementary tables. Genes are given as human symbols even where the study used another organism, and not in the table's order.

Column: v1.xml-Table_1-Enzyme
Genes (6): FAAH2, ABHD11, FAAH, PNPLA6, CES2, ABHD6
